Paper: PMC5369209
Source: Rummagene, which extracts columns of genes from supplementary tables. Genes are given as human symbols even where the study used another organism, and not in the table's order.

Column: main.nxml--Symbol; mmc2.xlsx-Suppl_Tab_9-Supplementary_Table_5_Genes_encoding_curated_or_highly_likely_secretory_proteins_that_were_increased_1_5-fold_after_12_weeks_training_B1_A1
Caption: >1.5-fold in skeletal muscle (B1/A1). Of these, 99 were classified as secretory (Figure 1F, **Table 3**)  Transcripts up-regulated after 12 weeks exercise interventionFCbSFRP5MXRA5THY1CPXM1COL1A1COL3A1COL4A1THBS4SFRP2LOXL2COL4A2BGNOGNCCL21COL6A6AMICA1IGF2LOXTMEM119CDH24PXDNVIPR1WISP1ADAMTS7ASPNNRP2ST8SIA2QPCTIL10RACOL14A1OMDSFRP4F2RPTNCOL1A2SPARCANGPTL7LAMB1CTHRC1PAMR1LAMA4MESTNID2VWA1LAMC3GPR162ADCYAP1R1KCPITIH3HEPHIGFBP3VMO1CD163L1CD300LGFCGR2BAGRNADAMTS15KAZALD1APLNEMILIN3COL5A2ECM2THBS1FGFR3ADAMTS8SERPINE1ADAMTSL3NID1ADAMTS2OLFML2BIGFBP2KDREDN1GRIN2CSERPINH1HSPG2SCTLOXL3TNFRSF25ACEMMP14CSF1RTYRP1IGSF10GREM1CLEC11ACDH5FAT1FGF9VEGFCNOTCH4CCDC80AEBP1COL15A1ELNCOL5A1TYROBPLUMISLR2
Genes (99): BGN, F2R, APLN, COL5A2, IGF2, KAZALD1, NRP2, ST8SIA2, CSF1R, ADAMTS15, TNFRSF25, QPCT, ANGPTL7, CCL21, IL10RA, FGFR3, ADCYAP1R1, NOTCH4, CCDC80, THY1, CD163L1, LUM, TMEM119, THBS1, HEPH, KDR, VWA1, CDH5, COL1A1, IGFBP3, HSPG2, LAMA4, SERPINE1, GPR162, COL15A1, SPARC, MEST, TYRP1, OMD, CD300LG, SFRP5, LAMB1, THBS4, ADAMTS8, LAMC3, ELN, ADAMTSL3, OGN, COL4A2, LOXL3, JAML, SFRP2, SERPINH1, COL14A1, LOXL2, LOX, OLFML2B, ECM2, ISLR2, ASPN, SFRP4, CLEC11A, AEBP1, ADAMTS7, CDH24, PXDN, MXRA5, VMO1, TYROBP, KCP, FGF9, COL1A2, FAT1, EDN1, ITIH3, CCN4, ACE, IGFBP2, NID2, COL3A1, COL4A1, GRIN2C, CTHRC1, VEGFC, SCT, CPXM1, PTN, IGSF10, EMILIN3, VIPR1, AGRN, ADAMTS2, COL6A6, MMP14, FCGR2B, COL5A1, PAMR1, GREM1, NID1

Column: mmc2.xlsx-Suppl_Tab_1-Supplementary_Table_1_Genes_encoding_curated_or_highly_likely_secretory_proteins_that_were_increased_1_5-fold_immediately_after_the_first_bicycle_test_A2_A1
Genes (96): SEMA3F, TNC, VEGFA, IL6, FGF6, SEMA4C, PLAUR, CXCL3, LIF, CXCL1, SECTM1, LRRC32, FUT1, GBP1, IL4R, S100A9, ADM5, METRNL, IL1R1, CCL21, TNFRSF12A, FCGR3B, CHSY1, ADAMTS1, SERPINA3, HAPLN3, INHBE, SERPINE1, CCN2, TGFB3, S100A8, CSF3R, GLA, TFPI2, ADAMTS4, APLN, GABRE, SDC4, ICAM1, STC1, CXCL2, SERPINA1, FCGR2A, INHBB, QPCT, RELT, CXCL8, SEMA7A, PDGFA, SRGN, TNFAIP6, PTX3, THBS1, EPHA2, CHGB, LDLR, SMPDL3A, C8G, SAA2, SLC39A14, CSF2RB, STC2, CX3CL1, IL1B, TNFRSF1B, CRISPLD2, SAA1, F2RL3, PDGFB, NECTIN2, GFPT2, CCL2, TIMP1, IFI30, FLT1, VWA1, TLCD3A, IL7R, FGF18, PTGS2, PLAU, ITGA5, ADAM8, LCN10, VEGFC, NPTX2, CCL8, SERPINH1, POSTN, NFAM1, LILRB3, CCN1, ANGPTL4, MMP19, GDNF, CLCF1

Column: mmc2.xlsx-Suppl_Tab_2-Supplementary_Table_2_Genes_encoding_curated_or_highly_likely_secretory_proteins_that_were_increased_1_5-fold_immediately_after_the_second_bicycle_test_B2_B1
Genes (107): LCN10, RNF24, CCN1, TNFAIP6, CXCL8, FGF18, S100A8, IL4R, FCGR2A, C8G, CXCL2, TNC, PDGFA, S100A9, SERPINE1, SAA1, CXCL10, HLA-G, FUT1, CHSY1, APLN, INHBB, STC1, LIF, CCL2, SAA2, SEMA7A, FCGR3B, LYZ, ITGA5, HAPLN3, IL7R, GFPT2, SERPINA1, SEMA3F, FCN1, IL6, STC2, GBP1, TREM1, SERPINA3, TNFRSF1B, GDNF, F2RL3, CFP, ADAM8, NFAM1, CSF3R, MMP25, ANGPTL4, LILRB3, METRNL, ADAMTS1, VNN2, IL1B, LRRC32, MMP19, SRGN, CLCF1, CCL8, PLAUR, EPHA2, THBS1, SLC39A14, IFI30, INHBE, IL1RN, SERPINH1, CRISPLD2, CSF1, ICAM1, ADM5, NECTIN2, GLA, TNFRSF10C, CGA, SEMA4C, PTX3, NPTX2, ADAMTS4, PTGS2, CSF2RB, IL1R1, TIMP1, GABRE, CHGB, PLOD2, LRG1, SECTM1, CXCL1, TGFB3, FGF6, SDC4, TNFRSF12A, CXCL3, DNAJB9, PLAU, LILRA6, CX3CL1, RELT, LDLR, SERPINF2, CCN2, TFPI2, LIPG, VEGFA, CD200

Column: mmc2.xlsx-Suppl_Tab_3-Supplementary_Table_6_Genes_encoding_curated_or_highly_likely_secretory_proteins_that_were_decreased_-_1_5-fold_immediately_after_the_first_bicycle_test_A2_A1
Genes (14): ST6GALNAC1, ISLR2, GRM2, NKG7, MUC6, PRF1, LY6G5B, MASP2, SEMA4G, SEMA6D, IL2RB, DUSP6, GNLY, MMP28

Column: mmc2.xlsx-Suppl_Tab_4-Supplementary_Table_7_Genes_encoding_curated_or_highly_likely_secretory_proteins_that_were_decreased_-_1_5-fold_immediately_after_the_first_bicycle_test_B2_B1
Genes (17): ISLR2, MASP2, NKG7, HAS3, SEMA4G, EMILIN3, CDH24, CCL21, CALCR, ST6GALNAC1, SIGLEC1, SFRP5, MMP28, ITGB7, ANGPTL7, MMRN1, IL2RB

Column: mmc2.xlsx-Suppl_Tab_5-Supplementary_Table_3_Genes_encoding_curated_or_highly_likely_secretory_proteins_that_were_increased_1_5-fold_2_h_after_the_first_bicycle_test_A3_A1
Genes (81): PTGIR, CSF3R, VWA1, IFI30, FCGR3B, CD163L1, VEGFA, SFRP1, C8G, RELT, LCN6, IL6R, CEACAM1, FCN3, CD300LG, GLA, SMPDL3A, FCGR2A, ADM, SLC6A8, TEK, FGF6, TLCD3A, FAM20C, PRG4, SFRP2, WDR81, TOR3A, PLG, NFAM1, SRGN, NRG2, HBA2, LPL, S100A9, GSDME, SAA2, CGA, SEMA3G, SLPI, CCL2, SLC45A4, STC2, SLC39A14, LOXL2, TNFRSF12A, ADIPOQ, FKBP7, VNN2, SERPINF2, PLA2G15, ANGPTL2, ADAMTS4, ANGPTL4, POR, STC1, SDC4, CES3, CHGB, PDE7A, SERPINA1, SAA1, CNTFR, LCN10, TGFB3, INHBE, ADAM8, GFPT2, APLN, TNFRSF8, FCN1, PTTG1IP, WNT9A, ST3GAL1, S100A8, PFKP, THBS1, TNFRSF1B, METRNL, SERPINA3, ADAMTS9

Column: mmc2.xlsx-Suppl_Tab_6-Supplementary_Table_4_Genes_encoding_curated_or_highly_likely_secretory_proteins_that_were_increased_1_5-fold_2_h_after_the_second_bicycle_test_B3_B1
Genes (49): TOR3A, CD163L1, SLC39A14, FCGR3A, LILRB3, SERPINA1, PDE7A, TNFRSF8, THBS1, PLG, S100A9, CLCF1, VEGFA, ADAMTS9, FCN3, PTGIR, TLR9, CSF3R, CES3, WDR81, FAM20C, NPTX2, WNT9A, SAA2, RELT, TNFRSF1B, TGFB3, CEACAM1, SAA1, ANGPTL2, SERPINA3, IL6R, HLA-G, FJX1, STC2, FCN1, FCGR3B, PLAUR, LCN6, SERPINF2, SMPDL3A, POR, GSDME, CHGB, S100A8, C8G, LCN10, ANGPTL4, LPL

Column: mmc2.xlsx-Suppl_Tab_7-Supplementary_Table_8_Genes_encoding_curated_or_highly_likely_secretory_proteins_that_were_decreased_-_1_5-fold_immediately_after_the_first_bicycle_test_A3_A1
Genes (60): ASB14, CXCL9, SCT, OLFML1, C1QTNF9, DYRK2, MMP28, EPHA3, CLEC2D, SEMA5A, REEP2, KDM4A, ISM1, BTN3A1, H6PD, BTN3A3, EPHB1, FBN3, MSTN, TPO, NID2, GALNT15, LAD1, PIK3IP1, CSGALNACT1, CCN1, PTPRN2, BMP5, ST6GAL1, PGF, SPINK5, ACE, CXCL10, LRRC3B, FRZB, CIROZ, ABO, VSIG10, CRHR2, WNT5A, HLA-G, RNF43, ERBB3, BMP2, GBP1, CTHRC1, CNTNAP3B, SEC16B, CYP2E1, LAMA3, TLCD3B, NKG7, ENAM, TMEM131L, ARSI, SEMA6D, NXPH3, NRP2, PCYOX1L, LRRC17

Column: mmc2.xlsx-Suppl_Tab_8-Supplementary_Table_9_Genes_encoding_curated_or_highly_likely_secretory_proteins_that_were_decreased_-_1_5-fold_immediately_after_the_first_bicycle_test_B3_B1
Genes (35): MMP28, CCN1, VIPR1, CLEC2D, NRP2, SPINK5, MMRN1, HSD17B13, LRRC17, BMP5, H6PD, ACE, IL33, LAMA3, SFRP5, EPHA3, BMP2, TPO, CRHBP, CSGALNACT1, SEC16B, CNTNAP3B, CALCR, GRM2, TMEM131L, PTPRN2, LRRC3B, BTN3A1, PCYOX1L, PDGFB, IL10RA, ST6GAL1, ISM1, SEMA6D, FBN3
